Paper: PMC11670508
Gene lists read by software from the paper's tables and supplementary files (Rummagene). Names were converted to human gene symbols, whatever the organism studied; row order is not kept.

Column: 13062_2024_579_MOESM3_ESM.xlsx-Sertoli-gene
Genes (2007): GOLGB1, PPP2R5A, USP50, TMEM131L, CLMN, GALNTL5, DDIT3, NUDT14, ATP5PO, CIAO2B, SPATA20, CALR3, ID1, SPACA9, SPATA6, ALMS1, TAF10, FAM174A, RAD21, MTRF1L, PMPCA, TEX15, TRA2A, SRI, ACTL9, HSPA5, PURA, PSMB1, KTN1, TXN2, RAMP3, ATP6V1E1, NDUFB9, METRNL, BRI3, RPL10, CLEC3B, MTCH1, RPL7L1, TPT1, MAP4K3, SULT1A1, APP, CLIC4, MVB12A, HSPB8, TM4SF18, UFD1, PSMB5, ASMTL, RPL35A, APRT, PSMB9, RPA3, LAMTOR5, S100A16, GLIPR1L1, PPIA, GPATCH8, DDX17, VARS1, ZNF800, LRRIQ1, EMCN, COBLL1, SEL1L2, LSM5, MRPS33, ROCK1, SPESP1, EMP3, FXYD6, JAM2, CCNYL1, PPA1, ZFC3H1, RBMS1, FAR1, SDF2L1, CAPG, PLEKHA4, FUNDC2, TIMP3, RANBP1, CCDC50, SNRPB2, CD320, ATP6V1G1, B3GAT3, ABL1, EVL, MARK1, NDUFA5, MEIG1, ADAMTS1, TOB2, CTBP1, AARD, COX4I1, DKKL1, ARHGEF1, YWHAG, RPL14, PAQR7, ENDOG, EIF1AX, PSENEN, LAMTOR2, IVNS1ABP, SMOC2, KCNH2, POLR2G, SERPINB1, THAP4, NUBP1, DEFB119, FBN1, RNASEH1, LELP1, FLI1, NUP50, ABR, LGALS3, SLC39A4, PCSK1N, PPIB, CAPN2, ZNRF4, PRSS37, ETNK1, TRMU, EEF1A1, PDGFB, GPSM1, ECE1, SCPEP1, COA1, CD93, UBE2N, NKTR, MAN1A1, SAT1, TMEM254, MED13L, LUZP1, SOD1, HMGN5, KDELR3, SEPTIN2, PLAC9, S100A14, SEMA3F, SKIC8, PRDX6, RUNDC3B, CD63, RPAP3, RAB5C, POLR2E, ST6GALNAC2, COPS8, GRK4, PSMA4, TUBG1, FUS, MEF2C, PSMD14, PRRC2C, PRKCZ, CDC42BPB, RBBP6, DNAJB1, ABHD14B, IER3, HLTF, PDLIM1, SYPL1, JOSD2, LUC7L3, SLC71A1, ARFRP1, PECAM1, ZFP36, MAN1A2, JUND, CALM2, SMCP, HINT1, MRTFB, PLSCR4, UTRN, PHB1, HSPA4, PFDN6, PICK1, LXN, KDELR2, UFC1, CCNDBP1, IGF2, PTMA, GSN, ANAPC15, MRPL22, SNRPG, RAB24, COX7A2, MRPL58, CLDN5, LARP1B, PALM2AKAP2, HTRA1, EQTN, RAB12, NINJ1, APOA1, PIN4, LIMA1, RHOA, TXNDC15, TMEM70, GFOD2, CTTN, COXFA4, IER5L, NDUFA1, PRKD2, F11R, RAB11B, TMEM150C, CDC14B, PLPP3, TAMALIN, TXNDC5, PTPRB, UBC, CZIB, FKBP3, PABPC4, SREBF2, ACTN4, HSPD1, HMOX1, KLF4, RAB18, POP7, NAA10, KCTD13, TPM2, CPD, MDK, PRM3, ACTRT2, IRF2, BAZ1B, CCSER2, CARS2, CCNI, SENP6, MTSS1, PALM, MBTPS1, BLVRA, HSP90AB1, APBA1, NAA20, TCN2, ACTB, RACK1, LAMB2, SSR4, CAPNS1, DNAJC19, RPS20, RUFY3, UBA7, IGFBP3, BCAP31, ATF4, PVR, TSPAN4, MRPL21, NES, CALCRL, CD47, SPEM1, RPL23A, CMTM2, SLC22A17, CRIP1, DAP, ARID4A, PRPF38B, MAPRE2, RASIP1, RAPGEF2, P3R3URF, IRF1, DNAH8, TTC14, TOX4, BRD3, LRRC8B, CD300LG, TAP2, DLC1, PMPCB, KIF21B, ACBD3, CALD1, MRPL39, ABHD16B, PSMC4, CD34, ASS1, ACRV1, SLC38A2, LSM4, CCN1, TMED9, SSB, LGALSL, GOLGA4, ITGA5, MIDN, MRPL33, SMIM12, GPX1, SPATA7, ANKRD31, ANXA5, TMOD3, POLR2H, CHURC1, RFTN1, RNASE4, TPM4, CCDC91, CYLC2, CNN2, PSD3, TSG101, CLDND1, APC, RPL27A, RSL24D1, HADHA, LACTB, RPL19, SNAPIN, AGFG1, IDH2, SETX, LYZL4, CXCL16, ARRDC5, STMP1, PSMB3, PKN3, STX7, MRPL13, KLF13, MARCKS, RPL18, GATA2, HSPA1A, N4BP2L2, PDIA3, CHD7, TAGLN2, FAM171A1, AKAP13, PLEC, MGP, FGL1, CSRP2, CDC42BPA, FOS, STAT3, POLE3, NDUFA7, ETS1, ATP5F1A, CBX5, PALMD, ATP2C1, DAB2, ITGA6, ANXA3, POLR2F, LIMCH1, TSSK3, OGA, H2AJ, HSPA9, SPAG4, MAPK1IP1L, AQP8, SLC6A6, PIM1, MRPL24, SLFNL1, GUK1, RPL11, CRYAB, OAZ3, POLB, TTLL10, FUNDC1, GNB1, BCKDHA, XRN1, GAPDHS, CHD5, CD14, SLC39A13, AOPEP, ARL4D, SMCHD1, HMGB1, RPL12, TMCO5A, SAFB2, CYC1, DNAJB8, SHFL, KIAA1143, SRSF7, JMJD1C, OTUD4, LPAR6, SNCB, ASH1L, ZMIZ1, IRF2BP2, ADA, UGCG, SYNGR4, SRP54, IMP4, UBXN6, IFITM1, ZC3H15, CDKN1A, PET100, AZIN2, SNRPB, RNPS1, PPP1R15A, SMIM20, RASAL2, CNIH2, ATP5F1D, YWHAZ, PDE9A, NDUFB2, TRA2B, ARHGDIB, ATF3, TXN, CRIM1, SF3B1, DOCK6, CSNK1G2, DPYSL5, SPTBN1, RNPC3, EIF4EBP1, HSD17B1, CDC42EP4, NCEH1, CCDC47, MAP7D1, HSPB1, SPR, MED27, DBN1, ID2, CCDC18, TRAPPC5, YPEL3, PTPN12, SNX17, UBE2L3, PHOSPHO1, WDR45B, ANXA4, NRM, UBL5, LSM3, NSD3, ANKRD12, CCDC88A, WARS1, NUB1, TBCC, PLEKHJ1, CPEB3, PRKCD, PPWD1, GPBP1, GCHFR, MTMR9, DNAJB7, PUM1, UQCRC2, APEX1, ZFP36L1, NRDC, TOB1, ABCG2, SLC36A4, MAP7D2, TXNDC12, OSTF1, TRIP11, CEP41, TOR1AIP1, ATRX, MRPL16, MFNG, WASL, TEX35, SNCAIP, PLP2, YEATS4, RASSF8, PKM, CNRIP1, HSPA12B, BPTF, SVIL, HEBP2, SCAF11, GAMT, OXR1, ASAP1, CD74, LACTB2, IMPA2, ADORA2A, KLF6, PEBP1, RAB13, GDE1, ECHS1, CTSH, TUBB3, TOMM20, YPEL2, GLT6D1, DDX24, P4HB, AHNAK2, TMEM86B, UQCC5, ARPC3, RSBN1L, GNB2, ESYT1, MICOS13, GAS2L1, FOXP1, CALCOCO2, RAB5A, TMEM147, PTBP1, OCIAD2, MRPS2, SS18, RPS11, DLL4, HMGCR, CCDC188, TMEM158, EEF1B2, RIPOR1, CAPZB, C1QTNF5, GSG1, CMAS, ARHGAP36, FMC1, MT1A, GPAA1, TMEM109, CA4, CLTA, FAM89B, MAX, AAMP, RETREG3, FN1, ANAPC16, RBM3, BLOC1S2, ENG, PPM1A, PPIH, PSMC1, CST8, PCMT1, TCF4, FIS1, CMTM8, UTP14A, NIPAL3, RPL27, PFKP, TMEM223, G2E3, ARCN1, HIKESHI, COX5A, PPP1R1B, GJA4, FLT1, SHISA5, BCAM, MRPL28, AGPAT4, LMO2, CFL1, FSTL1, MYO1C, MRPS26, CHCHD4, PHGDH, NTAQ1, POLDIP2, RPL28, TEX50, FOSB, EIF3M, MRPL34, GARIN3, MCFD2, DAZAP1, FATE1, SPSB3, TSPAN6, SYT4, GARIN4, RBBP7, RILPL1, CD82, RPL38, TIMM23, TIMP2, NIPBL, HES1, CRIPT, S100A11, NGRN, PPDPF, SRSF5, MRPL46, TTC1, KCMF1, GNL3L, VPS28, LFNG, TTYH1, RPS8, VAMP5, ILRUN, WBP2NL, HS1BP3, TGIF1, GMFG, VAMP2, COX5B, BAX, MLLT10, UQCRFS1, INSL3, CSRP1, AGRN, TGFBR3, ARAF, OPLAH, WSB1, CEP85L, R3HCC1, GAPDH, ODC1, RBM5, UQCR11, CNN3, TBL1XR1, SRRM1, ELF1, GOLM2, EEA1, ARHGEF2, NHERF2, ATP1B3, CDC50A, HADHB, SLC35B1, PDIA6, HPRT1, ABHD12, DCTN2, PRELID3B, PNISR, RPL34, DNAJA3, PPP3CC, FABP5, PRPF39, ZNRF2, RYBP, H3-3B, TAP1, UNC119, INKA1, MRPL38, VPS36, NDUFB4, WNT6, CYLC1, TM9SF2, AHNAK, CHST1, WDR83, SNTB2, NPNT, BTG1, CCL14, CCM2, ZFAND3, KLHL10, ZNFX1, TALDO1, ERLEC1, AIFM1, ROCK2, ATP5F1B, CHPT1, MAPKAPK2, PABPC1, APPL2, CRISP2, SERTAD1, ADRM1, LBR, CUTA, CAST, PDK4, SUCO, TMEM11, KIF5C, MEF2A, SNRPD3, PHF5A, RPS23, PGAM1, BCL2L1, RICTOR, RNF145, TFPI2, RPS3, SUGP1, LTBP4, FMNL3, UBE2M, NXT1, MDFIC, MED29, DPYD, ESAM, SPATA18, SNRNP200, DHPS, PEAR1, GLRX5, SELENOP, BIRC2, SDHAF2, EEF1G, PDK3, ATRAID, MRPL10, ACAA2, SSBP4, KIF2B, JUNB, TMEM87A, TMED4, PHIP, LENG8, NTAN1, CDC42SE2, TMEM47, MYC, RPL24, SERTAD2, TMEM258, CLEC12B, LPIN1, NIFK, SETD5, PROCA1, TMSB4X, FAM32A, B3GNT2, DCUN1D1, G3BP1, MLLT11, SPACA1, GSTT1, CCN2, HNRNPA2B1, RPL15, PEG10, ITPA, ARAP3, CSGALNACT1, PEA15, PDCD4, ACRBP, SAA4, WWTR1, NFU1, PIGN, ORMDL2, ABHD11, ATP5ME, EIF1B, IER2, NTMT1, PLD3, BBX, EGR1, CIB1, TUBB, PPM1F, TPD52L2, ROPN1, RGS22, AQP1, RPL8, PSMD7, PINK1, FAM133B, RBM23, CDH13, LAMA4, CA2, ATP1B1, SNRNP25, LGALS9, CCDC70, SELENOV, MDH1, PLS3, SPAG9, NDUFS7, TOMM5, TMA7, CTNNA1, CCDC157, SFPQ, FILIP1, MMP2, SDF2, JAG1, MED21, SHC1, RARRES2, GRPEL1, FIBP, SELENOT, RPLP1, SLC39A14, BPIFA3, LPCAT4, PGK1, OXT, GSTM3, KCTD11, ESF1, PNN, PRSS58, RPL26, PTGES3, SOBP, ACR, KIF1C, CPEB4, OTUB2, TTLL12, BCL2L14, NXN, RBM4, RPS12, CHCHD6, FMR1, SYNGR2, PSIP1, LCORL, CD99, KARS1, MRPL20, ELN, GNG10, TBCA, ITM2C, ATP5F1C, TNFSF10, ATP5IF1, PHF3, GRAP, CASKIN2, AKAP9, MRPS23, GNAI2, SEC61B, RNF151, FRY, TMEM167A, VKORC1, GABBR1, LAPTM5, HMGN1, OAZ1, RNPEP, FAM78A, RPL17, BOLA3, DCPS, FILIP1L, PSMG2, ADCY4, MED6, DDIT4, NEURL1, COL15A1, LMCD1, SIPA1, SLC52A3, CALM3, PLCZ1, SEMA7A, DHRS3, MOB2, TSPAN9, ATN1, IGFBP4, WDR13, ARRDC4, VPS25, PLCG1, NID2, XDH, KNSTRN, LTBR, GSTT4, STC1, UBE2J1, MRPL11, PIEZO1, BMPR2, GCNT1, ECM2, TMEM89, ZBTB7A, DOCK9, BRD7, NCF4, FES, CLIC1, EVA1B, SERINC3, RB1CC1, FXR1, SOX18, NME1, JAM3, SMARCC1, SIAH2, LRPAP1, LAMB1, POLR3K, DGCR2, PLEKHA1, THY1, NDUFV1, ADIRF, TNRC18, ATOSB, TNKS, NDUFAF8, EMC4, FNDC3B, TGFBR2, FRMD4B, ATAD1, RARRES1, FSIP2, MX1, NOSIP, MIA3, COL4A1, TSSK2, ISCA1, GLTP, UBXN11, S1PR1, SNF8, FKBP11, SPTLC2, HSPH1, MRPL51, MVP, PDZD11, NDUFS4, SMIM10, KIF2C, SPMIP9, LYN, GADD45GIP1, CTSD, GLUL, MAP1LC3A, UGP2, GARIN1A, CAV1, GPM6A, BAZ1A, ARPC4, DUSP6, ANKRD26, UFM1, NR3C1, VMP1, NPM1, RAB5IF, SOX17, SGSM2, ISYNA1, SAMM50, TSPAN13, GPC1, SYNGR1, SLC25A4, NBR1, SCOC, EGLN1, IFT20, CDC42EP1, RANGAP1, TENT5C, PARK7, HSPA4L, IRGC, PTPRM, CST6, UACA, DNAJB2, DNAH12, KMT2C, VAC14, METRN, DNLZ, HRAS, GINM1, TUT4, ANP32E, TLCD3A, USP11, UBE2B, ORAI2, ODF1, FXYD5, BHLHE40, SPARCL1, RPS29, GARIN2, HSP90AA1, PTMS, SPZ1, INHA, MRPL41, VRK3, SCYL1, MYH9, SELENOF, TSTD1, RAB32, CCNL1, VIM, STMN1, SORBS2, ACVRL1, ODAD3, PCMTD2, SMIM26, IFI27L2, NUPR2, PTP4A1, RPL18A, AHI1, SAP18, RTRAF, C2CD4B, ZNF106, LAMTOR1, ENTPD1, ST3GAL4, PTGDS, ZFP36L2, RPL37, TRMT112, FAM110D, FTH1, ARL4A, UQCR10, TTC7A, GATM, CITED1, COPG1, NR4A2, ATXN10, ATXN7L3B, ITGB1, CCS, PKN1, IMPA1, NEMF, SPATA3, SLC12A4, RND2, TRAPPC4, NDUFC1, GBP5, RFC3, CCND1, ATP6V0D1, MALSU1, MPC2, RNF7, COA8, NFIB, ECM1, PCBD2, CCZ1, DDX5, MGST1, FHL1, NDUFA10, NDUFC2, KMT2E, ARGLU1, CTSB, HHEX, TMEM88, MAPRE3, ARL2BP, EHD4, UCHL3, RBPMS, BSG, MRO, RPL29, RCN2, PLPP1, ARPC5, EIF3I, SRSF4, OSBPL1A, SERPINA5, ATP5MK, ABRAXAS1, SDHB, SLC25A39, SLC66A2, GPR161, SERPING1, RBFOX2, MTUS1, YTHDC2, GPAT4, METTL26, ADAM32, JAG2, HIBADH, JUP, CSRNP1, YWHAH, RESP18, ATP13A3, RPS2, COMMD6, GYG1, UQCRC1, TNFRSF6B, RPS18, CMC2, ATP5MG, S100A1, STPG3, RNASE6, RSU1, MRPL12, CALU, NFKBIZ, SREK1, PSMB8, DAD1, EIF1, LCMT1, BEX2, HIPK1, ADAMTSL5, APOLD1, IRF9, ANO1, EHD1, ZNF575, POMP, TSLIG3A, GGTA1, EIF3F, TMEM190, NUDT11, TEK, CSNK1G3, TMEM14A, POLR2K, NAA38, S100A13, ROMO1, PAQR6, SAT2, TCP11, SEPTIN4, PPFIBP1, CLK4, PEPD, PAXBP1, SEPTIN9, PPIG, SKP1, ARF5, NKIRAS2, FAM187B, CD46, BTG2, TXNIP, ALDOA, ERG, ATP6V0E1, ITPKB, UVRAG, TPPP2, MECOM, NSMCE1, DDX20, PRKRIP1, PRM1, PRSS23, DNAJB4, SMDT1, ASB9, TMEM214, MYL9, ZFAND5, GARRE1, CARM1, SRSF2, UBE4A, EHBP1, SPHKAP, HAGH, HEBP1, MAP1B, RWDD4, ARF3, CHMP4B, PDIA5, RNF44, MS4A14, NDUFB8, NOS3, CD164L2, SNRPN, DRAP1, SMAD1, CWC27, SOX4, SSBP3, DNPH1, GPCPD1, ARHGEF12, COA4, WDR73, TNNI3, ZEB1, PIM3, COMP, HDGFL3, BNIP3L, MROH7, MAN2B1, CERT1, SDC2, PRMT1, TUBB6, RNF181, IDH1, NDUFA2, TBC1D21, HSPA1L, SLIRP, ITGB1BP1, SGO2, ENO1, MUSTN1, PLEKHG5, NADK2, SREK1IP1, TESC, SERPINH1, PTPN11, WDR55, VTI1B, MANSC1, EVI5, SOCS7, SEM1, SPTAN1, PGRMC1, MRPS14, SLC2A3, CD9, CAP1, CTSS, JUN, CAVIN1, ABTB1, PARP1, SPATS2L, DBI, MRPS17, FKBP6, NT5E, WBP2, GATA4, MRPL9, MPST, ARID5A, HSPA8, PRKAR1B, KANK3, ACSL5, TNFSF12, EOGT, CNTLN, ODF2, SRP14, ALS2CL, SPCS3, NONO, SLC12A7, TMEM204, MRPL54, RPL6, SMIM29, SUMO2, RNF144A, CLU, PSMD2, WHR1, SMG6, RPS27L, CYB5R2, VAMP8, DYSF, LTBP1, WDR83OS, PACSIN2, GOLGA7, HSD17B10, CAVIN2, CENPV, MAP2K3, FH, CCN3, IGFBP7, AP2A2, CLTB, HNRNPH1, SELENOM, CLDN11, SBDS, RSRP1, TNS2, RPL37A, CLTC, COPS9, CAVIN3, ID3, VPS29, EFR3B, PEDS1, TIMM8B, UCP2, ISG15, ACTN1, EEF2, PHAX, AIF1L, ZNF771, ATP5MF, INPP1, EIF2B2, ARID1A, SGK1, GALNT1, RBM8A, RALGAPA1, FCGRT, RPL36A, UNC5B, RAC1, DSTN, RTF2, TEX2, TMEM239, TRIAP1, TXNL1, SUN1, ASAH1, TRIM47, ATP5F1E, LDHB, GADD45B, CDK2AP1, ZCRB1, NUDT10, SSH3, AMDHD2, VSIR, NR1H3, DNAH14, ATP2B1, SHE, LRRC57, ANXA11, SERF1A, H2AC6, CATSPERH, RNF38, TNNT1, PDILT, SELENON, HSDL2, BUD23, TMBIM6, XTBD1, TAF7L, VWA1, NDUFB10, LIMS2, EIF4A2, RALB, CHMP2A, ATP5PF, LRP10, CHCHD10, SEC61G, NDUFB3, NOTCH4, ANXA2, ZBTB4, TEX46, SPEM2, ATP5MC3, S100B, TMSB10, SCN1B, FLNA, SPMIP6, EGFL7, KRAS, TUBB4B, NHERF1, EMG1, STXBP1, CDKN2C, PAM, TANC1, POP4, CTTNBP2NL, NDUFS2, TNFRSF10D, LSM6, NUTF2, COPS5, MYSM1, IFNGR1, U2SURP, SMC1A, PSMB7, MRPS16, RILPL2, GTF2A2, RASSF3, DYNLL1, MARCKSL1, MAP3K11, CAMK2G, CMIP, TPM3, RPS13, SUZ12, FADD, CYB5B, RANBP2, ZBTB16, VASP, CYB5R3, CREG1, PDCD6, DMRT1, ZNHIT2, ACE, FKBP5, GSTM4, RIN2, PSMD4, KLC2, CNIH1, MAPK3, RPL9, NUDT16, ACVR1, UQCRQ, CEP350, PDE2A, SPG7, SMARCC2, AP3S1, FRYL, NOP10, SLC44A2, NAP1L4, RPS19BP1, BTG3, HSPA6, FNBP4, HPCAL1, SPARC, PCF11, RDX, ELOC, SPMAP2, MTPN, OGFR, PITHD1, DIPK1B, DDOST, RABL6, SRGN, IFI6, TXNDC17, VSIG10L, ADH5, CCNY, SPAG17, TCIM, EMD, CHD6, ADAM10, RTN4, CREBZF, CTDSP2, CLK1, CYTH2, SON, EFNA1, LAMP1, SLC66A3, SDHD, TLN1, LRRFIP1, RMDN1, TM4SF1, MGST3, EPSTI1, MS4A13, MRPL40, CDC42SE1, STOML2, MGMT, EPAS1, DLD, DNAJC3, RAB7A, GPIHBP1, DEGS1, BCAT2, PLAT, IQGAP1, RPLP2, DPYSL2, ATIC, COTL1, PPM1E, RAB40B, USF1, NDUFAB1, LAS1L, CHD9, HDLBP, RCBTB2, TINAGL1, TPST2, PPP4C, TERF2IP, PRDX1, AKAP1, TMEM9B, RENBP, AGTRAP, MIEN1, MAT2A, CLEC14A, RELA, TMEM219, ORMDL3, ECSCR, PSMB4, CLPTM1, PDE4A, BAG3, PEBP4, KDR, USP34, PAQR5, ERH, RPL7, BCAR1, RPS3A, DERL2, SPRY1, OLA1, RAPGEF1, TOP2B, LMO7, GET3, REXO2, FAAH, RAMP2, SLC60A1, CDKN1C, VSIG1, LEMD1, EIF2S1, PNP, TAX1BP1, RPL13A, CHID1, SMC3, SNRK, CDC42EP3, BFAR, MYZAP, MDH2, RAPGEF3, COPS6, ANKEF1, FYTTD1, PDK2, BLMH, RBMS2, ZMIZ2, PSMA5, KIFBP, GAS6, EWSR1, LIPE, JPT1, AFDN, COL18A1, RGCC, TNP2, ARRDC2, SUN5, SETD3, DPH7, PROCR, SPPL2A, AHCTF1, PRXL2B, ADAM15, RSF1, OOEP, NELFCD, TRIR, HNRNPDL, SWAP70, SUN2, TST, IL4I1, MRPS34, ARPC2, FAU, SH2D3C, UBE2E2, LIFR, HDGF, MIF, STAB1, TSSK6, H2AZ1, EMC7, SNRPD1, MYL12B, CACYBP, ING2, VDAC1, CMC1, RFC1, LRP5, INPP5K, HTATIP2, ATL3, SYNE2, NR2F2, CALCOCO1, MACF1, DGCR6L, ROBO4, YPEL1, ATP6V0B, PRM2, UQCRB, NRP1, ZBTB48, ZNF706, NDUFA8, BANF1, CST3, COPE, PLK2, VWF, RUNDC3A, LMNA, SLC39A1, RPSA, TOMM6, ULK3, GYPC, CLINT1, SRRM2, PAIP1, KDM2A, CEBPD, SLF2, ACACB, LAPTM4B, B2M, GLRX, PSMC3, LGMN, SERINC1, ADGRF5, NDUFA11, TRIM36, SRA1, SUCLG1, RAB10, LGALS1, ZCCHC12, PPP2CA, ZFAND2A, BTF3L4, NR4A1, FN3KRP, MRPS10, MEX3D, SSNA1, ZNF292, COX7A2L, MID1IP1, TIMM10, CXCL12, NUCB1, MINK1, BRD2, RAB2A, CASTOR1, PRDX2, GSTA4, SUB1, S100A4, FERMT2, REEP1, STAP2, BRK1, RUNX1T1, ARMCX3, TIMM13, TNS1, MFSD11, ZNRF1, RPS19, TKT, USHBP1, STT3B, LDAF1, COA5, TSC22D1, EIF4H, HDAC2, HYAL2, TUBA1A, SVBP, HSPB9, SHISA4, VWA3B, PCGF2, BAZ2B, EHD2, UBL4B, PLAC1, LRIF1, COX6A1, AFF4, CLPB, ZFAND2B, CCND3, TGFB1I1, GTSF1L, RPS27, ACO2, TMBIM1, REEP6, NME2, TIMP4, DCTN1, NFKBIA, DIDO1, HMOX2, TOMM22, ETHE1, PAXX, MYL6, CTSC, ELMO1, TSPAN3, TOPORS, GCSH, ECH1, HERPUD1, MIER1, ANXA1, NEK6, MS4A5, HSPE1, CD151, CCPG1, RPL10A, LAMC1, AHSA1, KMT2A, RAMP1, ID4, FAM120A, HEMGN, CISD3, ASPH, XPC, TCAF1, ATOX1, IGFBP6, PPP1R14A, RPS28, EIF6, FLNB, FAM76B, PRKCQ, NFE2L2, CTNNB1, CORO1C, MRPS6, ABHD17A, MAFF, CABS1, SMPD2, ABHD4, OSBP2, DPP7, AKAP12, REL, NCOR1, PPT1, VPS39, CTSK, MBNL2, CBY2, MRPS18C, TCF7L2, CAPRIN2, ARF1, REX1BD, UBE2F, FTL, BRI3BP, HINT2, UBE2E1, LYPLA1, RPL4, APLP2, SLC39A10, C1QBP, LSM7, RPS4X, ACTR1A, KCNMB4, CFAP20, SMARCA1, EIF5A, GATD1, BLOC1S1, CCDC159, RBBP4, SLC4A7, POLR2L, NDUFB1, PSAP, ISG20L2, ENTPD4, CRIP2, CENPS, TIE1, TMX1, KLF2, TAF1D, NDUFB5, MRPL57, ADGRL4, EFHD2, GLOD4, UBE2E3, SPCS1, PTPN6, RPS6, RPN2, ELK3, MYLIP, MAP1LC3B, CDH5, MCF2L, PRPSAP1, COA3, SEC62, ANKRD9, ETS2, DEFB123, SUPT5H, ATP5MC1, DUSP1, GPR18, PRR14L, CRYBG3, ZBBX, AGPAT2, KLF11, SF3B5, COX8A, FNBP1, NOP53, GADD45G, VBP1, CYP51A1, RRBP1, PICALM, PER1, RELN, MAP7, PYURF, LAMTOR4, AOX1, FSCN1, CITED2, FGL2, SPATA31F3, RNF130, ESPN, DEPP1, ADGRG1, RHEB, SCP2D1, HDAC7, UBFD1, SLC68A1, MSN, MRPL53, MAGT1, PKIB, MRPL17, ATP5PB, CDV3

Column: 13062_2024_579_MOESM6_ESM.xlsx-top100_to_heatmap_regulons-TF
Genes (100): ZNF444, RORC, POU2F1, BCLAF1, ZFP14, ELF5, BCL6, HLF, ZNF165, TCF3, DLX3, SOX9, PBX4, XBP1, MXD4, RFX6, AHR, NFATC1, SOX15, FOXA3, BACH1, EP300, ARID3A, CREB1, HMGA1, PAX5, THRB, RFXAP, TEAD4, SMAD4, BPTF, ZBTB14, PBX2, ETV3, ZNF628, BHLHE41, HNF4A, DMRTC2, E2F6, NKX6-2, LTF, ZNF227, NR1H2, RFX8, MBTPS2, ERF, FOXG1, HEY2, ATF7, ZNF445, NFKB2, GATA6, EBF1, THAP1, SREBF2, TP73, PGR, TBP, STAT5A, PAX3, YY1, MEIS1, MAF, ELK4, SOX13, NKX3-2, TEAD3, CLOCK, PKNOX1, ZNF217, TCF12, NFE2L3, MSC, GABPB1, FOSL1, MAX, KLF10, RUNX1, HMGA2, NMRAL1, OTX1, HOXC8, MYOD1, ELF2, ATF1, TRPS1, HDX, ETV1, FOXJ2, PITX1, ARNT, TAL1, ARNT2, TEF, RXRB, NR2F2, HLTF, ETV4, HIC1, ETV5
